Source: Rummagene, which extracts columns of genes from supplementary tables. Genes are given as human symbols even where the study used another organism, and not in the table's order.

Genes (23): ABLIM1, ADAM9, AKT1, BSN, CLASP2, CLDN1, CRTC2, CTNND2, DOCK7, EMD, HCFC1, KRT18, LMNA, MAPT, MBP, PXN, RANBP2, RBM14, SPTBN1, SRRM2, STAT5A, SYN1, TPR
Column: 279823.f1.xlsx-Sheet1-Gene
Caption: Table S1: It lists the extracted motifs from motif analysis and relevant information of sites containing the motif. Enriched GO terms obtained from GO enrichment analysis and GeneMANIA analysis are also contained.Table S2: Top 10 GO terms associated with phos-based classier ranked by MRMR and top 20 GO associated with O-GlcNAc-based classier are listed.Table S3: Top 10 potential in situ O-GlcNAc/Phos cross talk sites that were annotated with only phosphorylation are listed

Genes (9): CDK12, HBB, HCFC1, LSR, NUP153, PDLIM1, PUS10, ZC3H14, ZFR
Column: BMRI2015-279823.nxml--Gene
Caption: further analyzed the top 10 potential in situ O-GlcNAc/Phos cross talk sites provided in **Table 4**  Information of top 10 potential in situ O-GlcNAc/Phos cross talk sites using O-GlcNAc-based classifierHBBNUP153ZC3H14HCFC1ZFRPDLIM1LSRPUS10CDK12

Genes (10): AHSA1, CLASP1, CPSF7, FNBP4, KLHL1, KLLN, SORBS2, SRRM1, TMEM131, VCL
Column: 279823.f3.xlsx-工作表1-Gene

Paper: PMC4639640
